Paper: PMC3511915
Source: Rummagene, which extracts columns of genes from supplementary tables. Genes are given as human symbols even where the study used another organism, and not in the table's order.

Column: v1.xml-Table_2-Unnamed_0
Genes (5): CAMP, CYP24A1, CYP27B1, FGFR1, VDR
